Paper: PMC11787636
Source: Rummagene, which extracts columns of genes from supplementary tables. Genes are given as human symbols even where the study used another organism, and not in the table's order.

Column: mmc1.pdf-1-CD103; mmc2.pdf-10-CD103
Genes (5): CD28, CD44, IL4, MRC1, PTPRC
